Paper: PMC9541747
Source: Rummagene, which extracts columns of genes from supplementary tables. Genes are given as human symbols even where the study used another organism, and not in the table's order.

Column: AGE-53-680-s003.xlsx-TableS3-Unnamed_11
Caption: P(IBD = 2) + 0.5*P(IBD = 1)) of relatedness using plink (−genome) software (Table **S1**)  Table S1 Table S2 Table S3 Table S4 Table S5 Table S6 Table S7  Click here for additional data file
Genes (5): KIAA0825, AP3M1, MTSS1, DSEL, ANXA13

Column: AGE-53-680-s003.xlsx-TableS3-Unnamed_12
Caption: P(IBD = 2) + 0.5*P(IBD = 1)) of relatedness using plink (−genome) software (Table **S1**)  Table S1 Table S2 Table S3 Table S4 Table S5 Table S6 Table S7  Click here for additional data file
Genes (8): TMEM131, KIT, FZD1, MTSS1, CCDC102B, TMEM225, DSEL, ANXA13

Column: AGE-53-680-s003.xlsx-TableS4-Unnamed_6
Caption: P(IBD = 2) + 0.5*P(IBD = 1)) of relatedness using plink (−genome) software (Table **S1**)  Table S1 Table S2 Table S3 Table S4 Table S5 Table S6 Table S7  Click here for additional data file
Genes (17): LPIN1, HAS2, ASTN2, DPT, PIGC, KIFAP3, TTLL7, ADK, NRG3, LPGAT1, MOXD1, TNKS, TTC28, KAT6B, RAD50, PKHD1L1, RHBDL2

Column: AGE-53-680-s003.xlsx-TableS6-Table_S6_Genes_with_missense_mutations_in_Yaroslavl_cattle_MAF_0_1_and_FST_0_4_in_the_1000_Bull_Genomes_Run_9
Caption: P(IBD = 2) + 0.5*P(IBD = 1)) of relatedness using plink (−genome) software (Table **S1**)  Table S1 Table S2 Table S3 Table S4 Table S5 Table S6 Table S7  Click here for additional data file
Genes (1144): JAK2, ADGRE1, FIGLA, ASXL3, MADCAM1, SCHIP1, PRKN, MOB2, NDUFB8, WDR59, KRT19, FRMD4A, RIOK2, OR51I1, DCAF15, KMT2C, DAAM2, APOB, MICU1, GALT, GAA, TRPC7, LRP2, MCM10, WWP1, PODN, REC8, ANKAR, MTA1, TNFSF13B, SPATA19, NCOR2, SPTBN2, TCF3, RAP1GAP2, CBX2, PLEC, CLK1, PPP1R13L, NODAL, KIF27, MRPS18C, DYSF, DCPS, CMTM3, SCIN, PID1, GSDMB, NOTCH1, TRIM37, SH3RF1, BEST3, RAMP1, REV1, PLEKHG3, GRAMD2A, GAS2L1, ZDHHC12, OSGIN1, PRR11, BUD13, DSG4, ETAA1, ASCC3, TEX14, CDHR2, PRKCA, POLE, LRRC27, SLC16A4, RAB11FIP2, MRPL46, COL20A1, RB1CC1, ARHGEF10L, TCF21, CATSPERT, MCM3, ATRNL1, ZNF394, DCAF1, KARS1, MRPL28, MTCL1, LSG1, UBQLN3, ZDBF2, MAST4, TRIM31, ECT2L, YBEY, TTC39A, PCTP, USP6NL, NMS, KCNN4, PLEKHH1, UBE2O, NOP53, STK36, TMEM175, IGHMBP2, PDCD2, PIMREG, SPECC1L, KCNH4, HOXC10, ENTPD3, OLFML2A, CYP1A1, RAB11FIP1, UBR1, PDE4DIP, TTC23, TMEM79, PTPRN, CD83, PPWD1, R3HCC1L, ATXN1, NT5C1B, FCGR3A, IFI27, CILK1, UBASH3A, PITPNM2, ATP2B1, PARVG, MGAM, OTOGL, PIGO, CASP2, VPS13C, DHX34, PGAP1, FCHO1, TTLL4, VTI1B, SLC34A1, GLIS1, ASGR2, KIF6, EPS8L1, ABTB1, PLCB2, CSRNP2, THBD, LSS, TASOR2, NLRP13, PTPN7, TBC1D22A, PTPRH, TXNDC11, FNDC3B, RTP2, PBK, CSF2RB, R3HCC1, SLC25A47, KIAA1755, GPC1, ARHGAP21, LZTS3, AKR1E2, ALKBH8, TMEM184B, TTC28, MCF2L, MAML2, DCST1, MYH2, RARS1, GALNT12, SORCS1, OR4S1, PPP1R12C, VWA5B1, ANO3, KRT81, COG7, KIF12, COG2, SCAF11, SRGAP2, GGACT, BMP2K, CTTNBP2, MDC1, KCTD3, GRPEL1, DCTN3, DCT, LHFPL7, NPM3, ZNRF3, TMEM131L, OR51I2, LPIN1, SLC38A10, PTPN13, MSR1, PSME4, NOTCH2, S1PR4, RADIL, TRAPPC11, KIF21A, ABCC10, LZTR1, ACSBG1, SUOX, FBXO9, MKKS, NXNL1, WBP2NL, KPTN, MLNR, MYCBP2, STAB1, ZNF175, SLC35F4, CEL, MRPS25, LRRC1, USH2A, KISS1R, UNC13B, CDC34, ARID5B, PSD4, HSP90B1, TEX2, CRTAM, ITPR3, PPP1R26, UVRAG, SLC46A2, ZFAT, BLTP3A, CCDC57, KIDINS220, SLC4A3, R3HDM4, AFAP1, GPR107, PIEZO1, ITIH2, DHX16, SPG11, KIAA0930, TRAPPC8, AK5, TSHZ1, EPSTI1, SRRM2, CKAP2, SPACA7, LRBA, ABCF1, EIF2D, WDR17, DNAH7, CHCHD6, VARS1, ORC1, RCAN3, LAMA1, ZNF189, EFNA4, PIPOX, POMT1, MYOCD, MIPEP, C2, ZBBX, ADAMTS7, LRRC74B, RUNX2, NPC1L1, PAPPA, GRAMD2B, SLC4A11, ATF7IP, JPH1, ROBO1, ARHGEF5, MROH6, COL1A1, KLHL1, TPST2, TLN2, UBAP1L, CDC42EP5, VGLL4, TSPOAP1, ADAD2, PRSS12, CELSR2, APC, DARS2, MAP3K5, OR5B2, DBN1, AP3D1, PYGB, HDAC11, URM1, PCED1A, PKHD1, SLC26A9, FRMD5, TMPRSS7, ARFGEF1, CEP89, GCC2, FERMT3, SEMA3E, CCDC110, GPR158, OR8U3, SACK1H, POP7, LARP6, LAMA2, ARMC3, KCNJ14, EVPL, TBC1D4, ALMS1, CSMD2, LTBP2, TMIGD3, OR4D5, ALG2, NRBP2, SNX25, CREBZF, ZYX, KERA, ZFYVE26, THRAP3, FNBP1, ZNF384, EXOSC2, OR8D2, TIGD3, PEAK3, EXOC3L4, OMD, LRCH4, NVL, ROBO4, LARP4B, STEAP4, DTX4, GLCE, IPCEF1, ARPIN, SYDE2, ALPK2, FBH1, HELQ, MAPK6, CBL, CRB1, CDC42BPG, ABLIM1, DHX33, PLD4, SF3A3, ICE1, DDX4, HABP4, OSBP, TSEN54, ECT2, SLC25A25, SMG6, SPACA4, STARD3, RAPGEF5, PLPPR3, FRMD8, CD99, DSG3, CRACD, FAH, OTOS, ESS2, EXT1, HECTD4, ENTREP2, OR8I2, CNKSR1, USP24, COQ7, SMARCC2, DSG1, HELZ, PNPLA7, IRX6, PEX26, CUX1, RAB7A, TEX15, ARSI, USP28, KIR3DS1, FER1L5, TMPRSS9, ENPP3, TACR2, NECAP2, MTFR1, USH1C, AKAP12, FBXL18, DMXL2, EMG1, H1-10, TTC38, CCDC66, SPHKAP, PTGR3, ADGRV1, BRIP1, MBD5, ADAMTS3, CMYA5, SLU7, CCDC88C, NME8, SAA2, HSH2D, CCDC77, SLC36A2, SETBP1, CEP170, MASP1, NPTX1, PDE6C, KRT16, ZNF648, COL4A1, PLEKHG1, CD5, PHLDA1, PIM3, TNIP2, MRPL21, LRRC30, TAF3, KIF26B, SLC22A1, POLH, KRT7, SYBU, TDRD1, TMC4, KRT14, SYNE2, CYP4F2, LENG1, RIGI, MAD2L1BP, DKK4, SRRM4, RAB28, ADAM32, TMEM210, CLEC18C, SPHK1, AGBL5, ST6GALNAC4, AHI1, PKD1L3, BTNL2, EFHC1, ABL1, AFM, MTX1, CCDC81, SPICE1, H1-4, ATOH1, EXPH5, AIFM3, GRID2IP, ABCB4, SNED1, STAM, MIDEAS, RGL1, GART, KIF17, INPP5F, THBS1, SH3TC1, NDUFS1, KCNG4, SCFD2, CPLANE1, FOXI1, CDK3, MARK3, TMEM231, PDE4A, EVI2B, FAM107A, IQGAP3, HYAL3, ITGA7, MASP2, KIF21B, VWF, TRIM6, ALDH4A1, EMILIN1, APOC2, RABL6, TXNL1, SYNPO2, SLC19A1, OSBPL1A, CBX3, GPR155, ZNHIT6, SLC52A3, USHBP1, ADAM15, SETDB2, ADAMDEC1, GTSE1, CHD6, ANO4, GARS1, WDR7, RELT, COG1, HID1, HUNK, SATB1, DNAJC24, TENM2, ZHX2, ZDHHC19, MTERF3, SETD4, PGAP3, ELAPOR2, GFI1B, SLC35B2, AOX1, POPDC2, ADCY9, LBP, IRX4, RBM20, EFL1, TACR3, GOLGA3, SUSD1, SCN7A, WDR1, CAPN12, KAT6B, MS4A15, PIF1, YLPM1, WDR31, NIBAN1, TMEM225, CEP131, C5AR1, ZNF234, PNMA2, CFHR5, CDK5RAP2, ALG12, SLCO5A1, CCDC149, NEBL, DENND2C, GIPC3, BFSP1, LDLR, ANKFN1, TMEM114, PTPRC, CKAP4, COG5, TRIB3, KIF14, TSHZ3, TTPAL, SMG1, SP8, MMRN1, PLD2, AHCTF1, ATG16L2, EIF2S1, TBCD, FRRS1, SLC39A4, EFCAB12, POLN, ADAM20, TBX10, DCP2, GPCPD1, KCNU1, NCOA3, AMPD3, CENPM, VRK2, TEPSIN, ZNF554, KRT40, CEP104, GPS1, RAD51C, COL8A2, IRAG1, POLR2M, PTH1R, DZIP3, CALCOCO1, CHEK2, ZNF286A, RUFY4, ZNF239, CNTNAP4, ATP5PO, DNA2, UROD, ERMARD, ST6GALNAC1, MAP3K19, KRT17, TNXB, COL6A3, ASAP2, P3H4, TGM6, KRTAP9-1, PARD3B, CRACR2A, GIT2, SLC7A9, CDR2, CCDC185, OR4C3, STUB1, CHSY3, PCNT, ZNF319, DGKH, SPTY2D1, CRLF3, NADSYN1, CHPF2, ELL2, EFCAB8, RIOK1, BAK1, CCDC38, MFHAS1, CPZ, PCSK6, DGUOK, TEP1, KRT34, FBRSL1, KAT2B, NAA16, COBL, KIF9, CADPS2, SLC45A1, PTPRQ, SERPINE3, CBARP, NUDT13, ERRFI1, UBE2D1, STON2, DTNB, EMC1, MCTP2, SEC24D, DNAH10, JADE1, TRDMT1, TUBGCP6, TAPBPL, RECQL5, NR2C2AP, FDXR, ZNF521, MCCC2, VARS2, FDX2, ANXA9, PPFIA4, PRAG1, TMEM8B, TRMT11, CFAP77, CHFR, TCP11L2, OR51B4, MROH2A, SLC13A3, MAGI1, STXBP5, NFATC2, PLAU, PCM1, CRY1, BICDL1, MAP6, NUP210L, OR1B1, ADAMTS13, ROBO3, OR10G6, FAM81B, ZNF804A, FKBP15, TRIM4, ARHGAP17, CCDC24, PDZD2, OXGR1, PRUNE2, NSUN3, SIRT1, AVPR1A, ATXN1L, BBS2, NRDE2, RBM19, TXNRD3, LCA5, CES4A, NPRL3, SHROOM3, MYH4, TRABD, FHOD3, MICALL1, IGFN1, YWHAZ, GALNT15, MUC4, NARS1, GJA3, SENP5, CRIP1, AP5Z1, ZDHHC1, VRTN, SMCO3, KRIT1, TBC1D31, DCDC2, CCM2L, TAF1C, TAS2R60, LRRC18, SLC2A3, HTRA4, RUNDC1, MAPKAPK3, DLGAP1, KLRG1, FAM20C, PIK3C2G, SPAG17, MPI, SPATA3, KIR3DL1, MST1R, EPS15, SCUBE3, RGS18, LARP7, LAMC3, POLR3B, RNF43, INVS, HEATR1, DCN, CCDC40, CCDC8, STAC2, POFUT4, SPRTN, ZNF518A, ALK, ZNF750, INPP4B, LVRN, CCDC187, PACS2, RAP2A, AKAP1, PRR14L, PDGFRA, ZBED4, CELSR3, ARMC12, CORO2A, GDAP1, ITM2C, TIGD5, FAM161B, DHCR7, FGF5, SLC22A5, ADAMTS14, WWOX, ADGB, IGSF11, ARAP1, CRYBG3, ARHGAP18, FGD5, BMP6, MSS51, CRTC2, FCN1, GCM2, HIP1, SLC44A4, DENND2A, MRPS2, PARP16, CARMIL3, NRG4, PPP1R11, TLE1, TMEM132D, LENG9, GHDC, UBQLNL, KRT74, EP300, PODXL2, PTPRO, URB2, KANSL3, KLF1, CACNA1I, SLC68A1, CLIP4, LNPEP, CARD14, SRXN1, SIRPA, NAA25, GSTM1, BLOC1S5, TMTC4, BRD10, FANCF, NEFH, DNTTIP2, USP14, PLA2R1, SARDH, JAM3, TRIM36, TUBGCP3, ANKRD27, IL21R, CDC45, ZDHHC8, MYADML2, CAMKK2, MRGPRX2, PLK1, SLC2A10, CMTM2, RRAD, LY75, SMG8, ACP7, DCBLD2, GOLIM4, NFE2L1, MACF1, REEP5, GPR179, LRP3, WDFY4, KCNK7, SLC35F1, LAMC2, CHGB, MLXIP, RAPH1, PIGZ, PPM1E, BCAS3, CDC5L, KLF7, BICRA, CCDC124, UCP3, PBXIP1, RPL18, SLC26A4, SDSL, SLC6A11, RNF157, HPSE, CABYR, TMC2, ITIH5, KRABD3, FAT4, ALPK1, MADD, CDC42BPA, CRYBG2, MRGPRF, TMEM161B, INPP5J, MPP7, TMEM67, AHNAK, STRA8, DNAJC13, MPRIP, RHBDL2, ANO5, UGGT1, CBX8, THAP10, PRMT3, SERPINB5, EPPK1, CBFA2T3, CHST15, ZNF177, ZNFX1, METTL18, HSP90AB1, ABCA4, FRAS1, NANOG, MVK, TRMT6, CLK2, ACTL9, RHAG, SGK2, ZBTB40, LCT, THEMIS, SCUBE1, LRRC9, MSH5, MFSD6, ZNRF2, PLB1, NLRP5, PALM3, NIN, EFHB, TMEM232, SPEF2, INTS9, SCAMP5, NISCH, MYOF, DNASE1L3, PAPLN, SLC36A1, SLC31A1, TMEM170A, DZANK1, TUT1, COX20, TAGAP, ZSCAN25, FGD6, VPS13B, UMPS, RELN, MS4A10, FANCG, SMYD2, CNOT12, ZSWIM4, ABHD1, ACACB, SLC25A45, TBATA, IL12RB2, ZNF782, TDP1, SVIL, PKHD1L1, CDON, ZFYVE16, EIF2AK3, HEMGN, FUZ, CRB2, KIAA0408, PLEKHO2, SMOC2, ALDH18A1, KIFC1, CTSL, UNC5B, AMIGO1, RNF39, TMEM100, GLRA3, LIG1, AGT, TJP2, SYTL2, ALG3, FRMPD2, SIDT1, CNTN3, SYT15, FYB2, CBR3, RP1, ERBB3, NEURL4, CLN3, URB1, KLHL30, INCENP, RITA1, CHRNG, ZNF608, PIP5K1C, IL17F, KRR1, NCAPG, ANKLE2, ESPNL, SSBP2, ZNF395, MAT2B, PI16, DRC1, TDRD9, NEU1, OR12D2, C6, BBS4, ANXA11, KCNK15, DOCK9, OR2A25, NCSTN, TBC1D9, LY6E, GAPVD1, ITPRID1, AMER3, PDE1C, FAM124A, SLC22A4, QRICH2, ARID5A, FAT3, SVOP, ANKH, FBN1, DCHS2, GDF5, ZNF70, MAP3K8, SPEG, MED9, ABRAXAS1, ATXN7L1, ANO6, RTN1, PPRC1, UVSSA, THBS3, EMID1, BSN, FREM2, DTHD1, TRMT44, SFSWAP, NHEJ1, RASAL1, SCLY, ELP1, TENT5C, BANK1, BDP1, ISM1, GAK, PHLDB2, ARHGDIG, SFTPA1, CNIH3, MTREX, KIAA0319, BTBD7, TASP1, TBC1D9B, MYH15, CPB1, VAV2, CD46, ADHFE1, HSPB9, LTN1, CHST10, ZNF79, SNTB1, CMBL, ELP2, LRRN4, OGFOD2, LRRFIP1, DDX54, GGA3, DCSTAMP, EZR, NCKIPSD, CHL1, LAMB1, ITGAV, FHAD1, SAMM50, HMCN1, LGR6

Column: AGE-53-680-s003.xlsx-TableS6-Unnamed_33
Caption: P(IBD = 2) + 0.5*P(IBD = 1)) of relatedness using plink (−genome) software (Table **S1**)  Table S1 Table S2 Table S3 Table S4 Table S5 Table S6 Table S7  Click here for additional data file
Genes (931): SLC13A3, LRCH4, THBS3, CBX2, ORC1, SCAF11, ZNF189, HIP1, NDUFB8, STAB1, PBK, NMS, RIGI, POLR2M, CAPN12, MRPL28, RTN1, KCTD3, SAA2, DLGAP1, LBP, POLE, SHROOM3, GRAMD2A, EVPL, INVS, TMC2, ADORA3, SLC7A9, UCP3, CHRNA10, RIOK1, MCM3, ATG16L2, SLC26A9, DCST1, IL17F, ESS2, SMCO3, NOP53, PNMA2, CDC42BPA, CHGB, TMTC4, MCM10, FRMPD2, SF3A3, EIF2S1, LSS, GPS1, MROH6, LRRFIP1, OLFML2A, TMEM114, TRPC7, WDR7, SFSWAP, MAP3K19, MASP1, ZNFX1, STAM, ECT2, UROD, TRMT44, EMILIN1, CES4A, P2RX6, CATSPERT, GPR158, PPWD1, LARP4B, RELN, NADSYN1, CPZ, PLD2, BAK1, PLAU, UBASH3A, SMOC2, MAT2B, ANKLE2, THBD, COX20, POP7, ZDHHC12, GLCE, SLC25A45, ALDH18A1, SP8, R3HCC1, IPCEF1, SLC22A4, RNF43, MIDEAS, ITM2C, CHCHD6, PIK3C2G, EXPH5, PKHD1, CCDC82, LTBP2, OR4S1, H1-10, SYNE2, KCNK7, MCC, ADAMTS3, MPP7, PARVG, MINAR2, C2, ZNF319, KMT2C, EFL1, SPATA3, KIF17, ABTB1, CCDC38, AKR1C4, MTERF3, PRUNE2, NEFH, POMT1, APOB, SCUBE3, POFUT4, SLC2A10, TBC1D9B, DHX34, WDR17, BBS2, SLC26A4, HMCN1, NEURL4, AOX1, CDC45, DCP1A, FBXO9, RBM6, CCDC81, CTTNBP2, CHST10, EXT1, FKBP15, RCAN3, AFAP1L1, CCDC124, CMYA5, SMG1, KCNN4, EPS15, TACR3, MYCBP2, CD46, LENG1, EMG1, ANKRD27, SATB1, MOB2, SACK1H, ATXN7L1, MFHAS1, PBXIP1, PHLDB2, BLTP3A, SULT1C3, SIRT1, CBFA2T3, ROBO1, KRT40, PPM1E, GGA3, IL21R, GHDC, PIM3, GAA, TCF21, YBEY, FIGLA, SLC4A3, MSS51, DCP2, PPP1R13L, LRP2, SLC2A3, SPTY2D1, ALG12, TSEN54, FAM124A, TJP2, SPHK1, MIPEP, TBATA, TRIB3, AGBL5, ATP5PO, CDK3, ZYX, FRMD4A, AKAP1, KIAA1755, R3HDM4, ADAM32, IRX4, USP28, AK5, UBR1, CHPF2, SUSD1, VARS2, SMARCC2, SPG11, WDR1, EPS8L1, TAPBPL, AGT, MADCAM1, PAPPA, PDGFRA, ZNF423, OR1B1, EZR, NOA1, ARSI, ASCC3, ZNF410, FGF5, KRT74, KRIT1, EXOSC2, TMPRSS9, KRR1, PTPRQ, KIDINS220, UBE2O, TENM2, KARS1, VWF, PPP1R11, SETDB2, LENG9, SRXN1, CDR2, DCSTAMP, ICE1, FCHO1, ST6GALNAC1, EVI2B, CALCOCO1, AMIGO1, GTSE1, UBQLNL, WWOX, NHEJ1, CBR3, COL1A1, PNPLA7, PPRC1, SLC38A10, ERRFI1, CBL, KIF27, TRMT6, ADHFE1, ENPP3, ANKH, UVSSA, LCT, EIF2AK3, MRPL21, CILK1, RASAL1, TXNDC11, NCOA3, ARFGEF1, GAS2L1, APC, CAMKK2, LNPEP, KLF1, ZNF384, ATXN1L, NEU1, FDX2, ECT2L, TRIOBP, TRMT11, DNAH3, ZNF70, COG2, HEATR1, EXOC3L4, ATXN1, URM1, MSH5, NEBL, SEC24D, SCFD2, COL8A2, S1PR4, ADAMTS14, STAC2, SMYD2, DTNB, CORO2A, FBN1, VPS13C, ARHGAP18, LIG1, DDX54, GRPEL1, AHI1, TDRD1, PTPRO, CMTM2, LDLR, ALPK2, PLEKHG1, DOCK9, SLC16A4, FNDC3B, ABCB4, SYNPO2, WDFY4, DCN, DGKH, IRX6, KRT14, HPSE, LRRN4, GOLGA3, ISM1, GRID2IP, DAAM2, RUFY4, ZNF554, IGHMBP2, DCAF1, PID1, C6, LHFPL7, POLN, NPM3, ARHGAP17, KIF9, PRMT3, SYTL2, PIGO, TEP1, FRMD8, KIFC1, LY6E, JADE1, CNTNAP4, MAPK6, TXNL1, LZTR1, TIGD3, MAD2L1BP, ACSBG1, STON2, SKIC3, ARHGEF5, LTN1, SETD4, PIMREG, MFSD6, MRPS18C, CEP131, CCDC24, OR5B3, SLCO5A1, RAB28, PRSS12, DARS2, MYOF, NXNL1, LGR6, KIAA0319, SENP5, RHAG, RBM19, CRTAM, STXBP5, SLC6A11, CHEK2, PALM3, CRTC2, FHOD3, PCTP, SLC46A2, PIP5K1C, CYP1A1, TTC23, CCDC88C, DNAH7, ABL1, UNC13B, ARID5B, RGL1, TEX2, NOTCH2, OR8H3, CKAP4, TMEM225, NODAL, ZDHHC1, TAGAP, ENTPD3, CBX3, INPP5J, ZNF518A, TEX14, KRT34, AMER3, ZHX2, NVL, BLOC1S5, AHCTF1, HSH2D, CSF2RB, FRMD5, MTX1, GCC2, ERMARD, MARK3, SLC68A1, DCTN3, BBS4, EFCAB12, TBCD, ZNF394, MASP2, INTS9, SCAMP5, NT5C1B, ADAMDEC1, KIF21A, FBH1, TAF3, PLEKHO2, TRIM37, USH2A, BBOF1, CHL1, ZNF804A, COG7, KERA, OR13J1, UBQLN3, MRPS25, DNTTIP2, KLHL18, TGM6, ZNF608, RAB11FIP2, SH3GLB1, RAB11FIP1, TMEM175, EFHB, USP6NL, WDR90, MCTP2, SPAG17, MST1R, ZBTB40, JPH1, MBD5, PTH1R, CARMIL3, MRPL46, OSBPL1A, SLC44A4, SLC52A3, TDRD9, AIFM3, DBN1, CRYBG2, CPB1, BEST3, ARID5A, ASGR2, PPFIA4, ZNF750, DNAJC13, DCDC2, TMEM170A, ELAPOR2, ASAP2, MCCC2, CENPM, NCAPG, CEBPZ, CRLF3, SYBU, PPIH, SLC22A1, DCAF15, PEX26, CRB2, MYADML2, ZFAT, JAK2, RELT, CD83, NFATC2, PCSK6, SLC36A1, H1-4, PLEKHH1, CCDC8, PLB1, MACF1, WDR31, NME8, PDCD2, UGGT1, SERPINB5, MTFR1, PHLDA1, WBP2NL, TXNDC12, TBC1D9, REEP5, PI16, MRGPRX2, METTL18, CBX8, RGS18, CLIP4, ANKRD26, KCNK15, ALPK1, KRT19, HSP90B1, LRP3, ITIH2, TMEM100, ALKBH8, ANXA9, ZNF286A, TRIM6, EFNA4, PTGES3, TMEM161B, FANCG, RAB7A, ARHGEF10L, ABCF1, KCNG4, HSPB9, RNF24, THRAP3, CREBZF, SPATA19, ZNRF2, ZNF227, MGAM, VRTN, RIOK2, SLC36A2, FOXI1, ELP2, NRDE2, PIPOX, RBM20, DHCR7, LAMB1, ATP2B1, HDAC11, FCGR3A, TMEM231, UNC5B, COG1, TRDMT1, DNAJC11, IRAG1, LSG1, ADCY9, NPRL3, TSHZ3, POLH, SVOP, NANOG, TLN2, ZNF175, GPR155, DZIP3, AKAP12, GDAP1, RADIL, KPTN, CETN3, STARD3, TXNRD3, TMC4, MKKS, HABP4, GSTM1, FBP1, DENND2A, NCKIPSD, CLN3, HTRA4, PDE4A, FANCF, CHFR, CRY1, ZNF648, SUOX, FAM20C, CDON, ZNF521, DHX16, DZANK1, KLF7, ELP1, DSG4, LSM2, FUZ, JAM3, EPSTI1, SARDH, DGUOK, COL20A1, WWP1, TUBGCP6, CLK2, DSG3, MTCL1, AP3D1, SPICE1, SEMA3E, GFI1B, RHBDL2, SLC31A1, CEP170, DYSF, ACTL9, AFM, MAP3K8, ESPNL, RNF169, MMRN1, TBC1D31, CARD14, PSME4, GPR107, RARS1, AVPR1A, ATOH1, BTBD7, COL4A1, THEMIS, IQGAP3, WDR27, URB1, CCDC185, CHST15, CHSY3, ARMC3, TCF3, USHBP1, TEPSIN, SIRPA, NLRP5, TUBGCP3, MSR1, ABRAXAS1, LCA5, UMPS, MPRIP, PRR11, OR12D2, SLU7, PRR14L, MRGPRF, SSBP2, SDSL, TTLL4, OR4D5, GPR179, COL6A3, CADPS2, GPR22, ACP7, SLC25A47, UNG, USP24, REC8, PGAP3, ANKRD35, NAIF1, ANO4, CHD6, KRT17, UVRAG, PITPNM2, SMG6, TDP1, NPC1L1, KCNU1, KANSL3, CABYR, PODXL2, SPEG, EFHC1, CFD, BMP6, SLC45A1, PARP16, TIAM1, GIT2, CCDC77, PRKN, MICU1, LRRC18, TMEM131L, ITIH5, ABHD1, HEMGN, MVK, NAA25, TRIM36, FAH, VRK2, DSG1, TBC1D22A, NIBAN1, FBXL18, PIGZ, GJA3, COQ7, GOLIM4, ERBB3, CYP4F2, TASP1, PIF1, QTMAN, STXBP3, ITGAV, GDF5, LY75, FDXR, ARPIN, R3HCC1L, DRC1, DENND2C, LAMC2, CDK5RAP2, NCSTN, MYH2, OGFOD2, LVRN, RNF157, FGD5, OR1L6, STEAP4, FAM81B, SERPINE3, ABCA4, PGAP1, HUNK, SLC39A4, DKK4, CELSR2, RRAD, BFSP1, TMEM144, ROBO3, CASP2, PROKR2, ASXL3, KRT7, OTOGL, NSUN3, NPTX1, OSGIN1, EMID1, ROBO4, VGLL4, TBC1D4, ZNF395, SMG8, GART, PODN, SOHLH2, MYOCD, APOC2, OR8D2, P3H4, CCDC149, ARMC12, DDX4, ACACB, SLC22A5, IL12RB2, SCLY, DCPS, SNX25, KIAA0930, NRBP2, UBE2D1, ETAA1, MYH4, NUDT13, POPDC2, C5AR1, DCT, EPB41L4A, PCED1A, TACR2, KLRG1, CEP89, ARHGDIG, KRT81, DCBLD2, TTC28, DTHD1, LRRC30, OMD, FREM2, MAPKAPK3, RTP2, SPECC1L, CDC42EP5, LZTS3, RITA1, HID1, NR2C2AP, TTC39A, MAP3K5, PDE6C, EIF2D, DNAJC24, TAF1C, GAPVD1, PTPN7, CELSR3, CCDC66, ACLY, SRRM2, TPST2, CCM2L, CDC42BPG, PLK1, ANKS1B, SLC34A1, SLC4A11, STK36, RAP2A, ANXA11, MPI, GALT, LARP7, PLA2R1, TCP11L2, SCN7A, AP5Z1, AMBP, PLEKHG3, NDUFS1, CKAP2, SYT15, IGSF11, ZNF79, FAT4, TMEM79, EMC1, RPL18, TTC38, NECAP2, MADD, PTPRN, RECQL5, SGK2, OR4C3, SYDE2, THAP10, POLR3B, ANKIB1, RB1CC1, CHRNG, KAT6B, SLC35B2, MICALL1, CDC34, ALDH4A1, DNA2, KCNJ14, NARS1, OR51I1, ALG2, RAMP1, ITPR3, TUT1, GPCPD1, CD5, THBS1, FGD6, ZNF177, DNASE1L3, VCP, TMEM184B, YWHAZ, ANO6, HPD, USP14, TTPAL, SPACA4, SLC19A1, CEP104, CMBL, CEL, ADAM15, TIGD5, ZDHHC19, CWC27, CLK1, ABCC10, BUD13, CEP290, SRRM4, WDR59, RRP12, NFE2L1, ADGRV1, PLCB2, ST6GALNAC4, KIAA0408, TRAPPC11
